Paper: PMC6928225
Gene lists read by software from the paper's tables and supplementary files (Rummagene). Names were converted to human gene symbols, whatever the organism studied; row order is not kept.

Column: 41598_2019_Article_56177.nxml--Target
Caption: Disordered region prediction of proteins targeted by PROTACABL1AKTALKARBCL6BCR/ABLBRD4BRD9BTKCDK4CDK6CDK8c-METCRABP2DHODHEGFRERERK2ERRaFAK1FKBP12FLT3GCN5HDAC6HER2PCAFRIPK2Sirt2TBK1VHL
Genes (26): KAT2B FKBP1A ABL1 AKT1 BRD9 PTK2 AR FLT3 RIPK2 ESRRA CRABP2 HDAC6 TBK1 MAPK1 BCL6 ALK BTK CDK6 KAT2A DHODH CDK4 BRD4 EGFR CDK8 VHL ERBB2
